Paper: PMC9568514
Gene lists read by software from the paper's tables and supplementary files (Rummagene). Names were converted to human gene symbols, whatever the organism studied; row order is not kept.

Column: 41598_2022_21694_MOESM2_ESM.xls-Sheet1-Unnamed_1
Caption: AND homo AND APS" in the "Gene" module of the NCBI website (Supplementary Table **2**)  Supplementary Information 2
Genes (13): AGER, APOE, APOH, APP, CPB2, F2, FCGR2A, HMGB1, IL17A, PROZ, SERPINE1, TFPI, TLR7

Column: 41598_2022_21694_MOESM3_ESM.xls-Sheet1-Unnamed_1; 41598_2022_21694_MOESM4_ESM.xls-Sheet1-Unnamed_1
Caption: in the regulation of autophagy were also present in the PPI networks. We obtained **3**  Supplementary Information 3
Genes (298): ABCA1, ADAM17, ADIPOQ, AGER, AGT, AHR, AKT1, AKT2, ANGPT1, ANGPT2, ANXA1, ANXA2, APOA1, APOE, APOL1, APP, ARG2, ASAP1, ATG7, BACE1, BCL2, BCL2L1, BECN1, BMP4, BMPR2, BRAF, BSG, BST2, C1QBP, C3, CALR, CAMP, CASP1, CASP10, CASP3, CASP8, CASP9, CASR, CAV1, CCL2, CCL5, CCN2, CCR5, CD209, CD274, CD36, CD4, CD40, CD40LG, CD44, CD47, CDKN1A, CEBPB, CFLAR, CHUK, CLEC12A, CNR2, CSF1, CSNK2A1, CTLA4, CTNNB1, CTSK, CTSL, CTSS, CX3CL1, CX3CR1, CXCL12, CXCL17, CXCL8, CXCL9, CXCR4, CXCR6, DDR1, DEFB103B, DEFB4A, DEPDC5, DNM2, EEF1A1, EHMT2, ENTPD1, EPHB2, FAS, FGF21, FHIT, FLT1, FLT3, FOXO3, FOXP1, FOXP3, GAB1, GBA1, GHRL, GJA1, GPNMB, GPX1, GSK3A, GSK3B, GSTP1, H4C14, HCK, HDAC1, HEXIM1, HGF, HIF1A, HK2, HLA-B, HMGB1, HMOX1, HOXA10, HRAS, HSP90B1, HSPA5, HSPB1, ICAM1, ID3, IDO1, IFI16, IFI27, IFNB1, IFNG, IGF1, IGFBP3, IKBKB, IL10, IL12A, IL12B, IL13, IL17A, IL18, IL1B, IL1RN, IL23A, IL24, IL33, IL4, IL6, IL6R, IL7R, INPP5E, IRF1, IRF3, IRF8, IRGM, ISG15, ITGA5, ITGB1, ITGB2, ITGB3, JAK1, JAK2, JUN, KDM1A, KISS1, KLF4, LAMP1, LAMP2, LDLR, LEP, LGALS1, LGALS3, LGALS9, LGMN, LILRB1, LPA, LRP1, LRRC25, LRRK2, MAP1LC3A, MAPK1, MAPK14, MAPK3, MAPK8, MCOLN2, MECOM, MEFV, MIF, MLKL, MMP1, MMP14, MMP2, MMP9, MTOR, MYC, MYD88, NAMPT, NCAM1, NFE2L2, NFKB1, NFKBIA, NGF, NLRP3, NOD1, NOD2, NOS2, NOS3, NOTCH1, NOX4, NPM1, NR4A1, OLR1, PADI4, PARD3, PARP1, PDPK1, PIK3C2A, PIK3C3, PIK3CA, PIK3CB, PIK3CG, PIK3R2, PIR, PLA2G4A, PML, PNPLA2, PPARA, PPARD, PPARG, PPT1, PRKAA1, PRKCA, PRKCB, PRKCD, PRKCE, PRKN, PRNP, PTGER4, PTPA, RAC1, RARA, RARRES2, RB1, RELA, RELB, RIGI, ROCK1, ROCK2, RPS19, RUNX3, RXRA, S100A8, S100A9, S1PR1, SERPINA1, SERPINE1, SGK1, SIRT1, SIRT6, SLC2A4, SLC7A11, SLIT2, SOCS1, SOCS3, SOD1, SP1, SPHK1, SPI1, SPP1, SRC, STAT1, STAT3, STING1, TERT, TET2, TFRC, TGFB1, TGFBI, TGM2, TIPE2, TLR2, TLR3, TLR4, TLR7, TLR8, TLR9, TNF, TNFAIP3, TNFRSF1A, TNFSF10, TNFSF13B, TOLLIP, TRAF2, TRAF6, TRIM21, TRIM22, TRPC1, TRPV1, TSC1, TXN, TXNIP, UBA6, VCAM1, VEGFA, VIM, WNT3A, WNT5A, XAF1, XIAP, ZC3H12A

Column: 41598_2022_21694_MOESM4_ESM.xls-Sheet3-Supplementary_table_4_PPIs_network_analysis_of_TIMELESS_associated_proteins
Caption: networks. We also used the Targetscan website (https://www.targetscan.org/) to find the target microRNAs (miR15a-5p, miR-**4**)  Supplementary Information 4
Genes (6): CHUK, GSK3A, GSK3B, KDM1A, PARP1, SIRT1
